Paper: PMC12434755 (part 2 of 2)
Gene lists read by software from the paper's tables and supplementary files (Rummagene). Names were converted to human gene symbols, whatever the organism studied; row order is not kept.

Column: bmjgast-12-1-s004.xlsx-SM28_ppp_SMR_neurology-Unnamed_2
Genes (381): ABHD14B ACVRL1 ADAM22 ADAM8 ADGRB3 AFP AGR2 AHSP ALDH1A1 ALDH5A1 AMPD3 ANXA3 ANXA5 APOH APP APRT ARFIP1 ARHGEF10 ARHGEF5 ARSA ART5 ASAH2 ASGR1 ASPSCR1 ATXN10 ATXN2L ATXN3 B4GAT1 BACC1 BAG3 BCAM BCAN BIN2 BLVRB BRSK2 BST1 BST2 C1QTNF6 C2orf69 CA2 CA6 CACNB3 CALCA CALCB CAPS CARHSP1 CASP1 CASP10 CASP7 CC2D1A CCDC50 CCL19 CCL2 CCN5 CCS CD109 CD164 CD164L2 CD177 CD274 CD300C CD300LG CD34 CD74 CDCP1 CDH15 CDH23 CDH3 CDHR1 CHCHD10 CHGB CHLSN CHMP1A CIT CLEC10A CLEC11A CLEC14A CLEC1B CLGN CLIC5 CLPS CLSTN3 CNTN3 CNTN4 CNTN5 COL28A1 CPA2 CPM CPPED1 CRIP2 CRIPTO CRTAM CRYGD CRYM CST5 CTRB1 CTSS CX3CL1 CXCL11 CXCL13 CXCL8 DBI DCC DDHD2 DGCR6 DHRS4L2 DKK1 DKK4 DNAJA4 DNAJC21 DNMBP DNPEP DPEP1 DRAXIN DSC2 DSCAM DSG2 DUSP29 DYNLT1 ECE1 EFHD1 EFNA1 EIF4G3 ENO2 EPHB6 ERC2 EREG ESYT2 F11R FABP5 FARSA FBN2 FCER1A FCER2 FCRL5 FGFBP3 FGR FHIT FKBP5 FLRT2 FNDC1 FOLR2 FRZB FTCD FUT5 FUT8 GART GBP1 GBP4 GDNF GFRAL GGT1 GGT5 GIPC2 GLB1 GLT8D2 GNAS GNLY GOLGA3 GP6 GPC5 GRIK2 GRN GSTP1 GSTT2B GUCA2A HAVCR2 HDGFL2 HIP1R HMOX2 HNMT HSD17B14 IDI2 IDO1 IFNGR2 IGF2R IL17RA IL1R1 IL1RAP IL34 IL7R IMPA1 INHBC IPCEF1 ISLR2 ITGA5 ITGAM JAM2 KEL KIAA0319 KIRREL2 KLB KLRK1 KRT5 LAIR2 LAYN LCN15 LDLRAP1 LGALS8 LIF LILRA2 LMNB2 LMOD1 LPO LRPAP1 LRRC38 LRTM2 LXN LY96 MAD1L1 MAP2 MAP4K5 MASP1 MATN3 MCEE MDGA1 MFGE8 MICALL2 MIF MINK1 MMP13 MMP3 MMP8 MMP9 MPO MRI1 MSR1 MTHFD2 MUC13 MYOC NAA80 NAAA NAPRT NCAM2 NCAN NEO1 NID2 NMNAT1 NOMO1 NOS1 NPTX1 NRP2 NSFL1C NTRK3 NUDT5 OBP2B OCLN ODAM OGN OMP OSTN OTOA OXT PADI4 PAEP PALM2AKAP2 PAMR1 PARK7 PBLD PCBP2 PCDH12 PDCD5 PECAM1 PHACTR2 PIBF1 PIGR PIK3IP1 PILRA PLA2G10 PLA2G7 PLAU PLB1 PLCB2 PLXDC2 PNLIPRP1 PPCDC PPP1R14A PPP1R14D PRND PRSS53 PRTFDC1 PSG1 PSME1 PSME2 PTPRN2 PTS PVR PXN RBKS RBM17 RBP1 REEP4 RELT RGMA RGMB RHOC RNASEH2A ROBO2 RSPO1 RTN4IP1 RWDD1 S100A14 S100A16 SAXO6 SCARA5 SCARB2 SCARF2 SCT SEMA4D SERPINB1 SERPINB6 SERPINB9 SETMAR SFRP1 SH3GLB2 SIGLEC5 SKAP1 SLA2 SLC16A1 SLC27A4 SLC39A14 SMPD1 SNAP25 SNCG SOD2 SORBS1 SPAG1 SPINK1 SPINK5 SPINT1 SPRR3 SPTLC1 STC1 STC2 SULT1A1 SUSD2 SV2A TBC1D17 TBCC TCL1A TDRKH TEX101 TFF1 THBS2 THY1 TIMP4 TMEM25 TMPRSS11D TMPRSS5 TMSB10 TNFRSF10A TNFRSF10B TNFRSF1B TNFRSF21 TNFRSF6B TNFRSF8 TNFRSF9 TNFSF14 TNR TPPP3 TPSD1 TREML2 TST TTF2 TXNDC5 ULBP2 UROS USP28 VAV3 VCAN VGF VSNL1 VSTM1 VWC2 VWC2L WARS1 WASF3 WASHC3 WFIKKN1 WWP2 YAP1

Column: bmjgast-12-1-s004.xlsx-SM29_ppp_SMR_oncology-Supplementary_material_29_UKB-PPP_proteome-wide_SMR_results_proteins_within_Oncology_category
Genes (373): AARSD1 ABL1 ACAA1 ACADM ACOT13 ACP6 ACRBP ADAM9 ADAMTS15 ADAMTS8 ADGRE1 ADGRG1 ADM AKT3 ALPP AMBP AMIGO2 AMOTL2 ANGPT2 ANGPTL7 AP1G2 APBB1IP APEX1 AREG ARG1 ARG2 ARHGAP25 ARSB ATOX1 ATRAID BAIAP2 BCL2 BTC C4BPB CA12 CA14 CA9 CALB1 CALCOCO1 CAMKK1 CAPG CASP8 CBLN4 CCDC134 CCL8 CCN1 CCN4 CD101 CD1C CD207 CD27 CD28 CD300E CD300LF CD302 CD33 CD38 CD5 CD86 CDC27 CDHR2 CDKN1A CDNF CEACAM1 CEACAM16 CEACAM19 CEACAM20 CEACAM5 CEP20 CEP85 CES2 CES3 CETN3 CHAC2 CHCHD6 CIAPIN1 CLEC6A CLMP CNPY4 CNTN2 COL24A1 CPE CPVL CPXM1 CRACR2A CREG1 CRH CRISP2 CRNN CTSF CTSV CXCL8 CYB5R2 DCBLD2 DCXR DDAH1 DKKL1 DLL1 DNM1 DPEP2 DPP6 DPY30 DRC8 DSG3 DTX3 DUSP13B EBI3 EDDM3B EFCAB14 EGFL7 EGFLAM EIF2AK2 ELOA ENDOU ENSA ENTPD2 EPHA2 EPS8L2 ERBB2 ERBB4 ERN1 F3 FAM13A FAM3B FAM3D FCGR2B FCRLB FES FGF21 FGF23 FGFBP1 FGFR2 FLT3 FLT4 FOLR1 FOLR3 FURIN FXN GALNT10 GALNT2 GAS2 GCNT1 GFAP GFRA1 GFRA2 GIMAP8 GIPC3 GORASP2 GPA33 GPC1 GPD1 GPHA2 GPIHBP1 GPR15LG GPRC5C GSTA3 HAGH HAVCR1 HBQ1 HDDC2 HDGF HMBS HPGDS HS3ST3B1 HS6ST1 HSPA2 ICOSLG IDO1 IDUA IFI30 IFIT3 IFNAR1 IGF1R IGSF3 IL22 INSL5 IQGAP2 IST1 ITGB5 ITGB7 ITIH5 KAZALD1 KDR KIR2DL3 KIR2DS4 KIR3DL1 KIR3DL2 KLK1 KLK10 KLK11 KLK12 KLK13 KLK14 KLK15 KLK4 KLK6 KLK8 LAG3 LEFTY2 LGALS7 LMOD1 LRIG1 LRRC25 LRRC37A2 LRRFIP1 LTA4H LTBP3 LUZP2 LYPD3 LYPD8 LYZL2 MAMDC4 MAP2K1 MAPK13 MAPKAPK2 MAVS MEP1A MIA MINDY1 MME MMP12 MPI MSLN MTHFSD MTIF3 MTUS1 MUC16 NAP1L4 NCR3LG1 NCS1 NECTIN4 NELL1 NFKBIE NFU1 NHERF2 NINJ1 NMI NPY NT5E NUCB2 NUDT16 NUDT2 OGA OGFR OMG OPTC PALM PBXIP1 PCDH7 PCDH9 PCDHB15 PCSK7 PDCD1 PDCD1LG2 PDGFC PDIA5 PFKFB2 PKN3 PLA2G15 PLXDC1 PODXL PODXL2 PPP2R5A PRDX6 PRTG PSAPL1 PSCA PSMD9 PSRC1 PTPRH PTPRK PVALB PXDNL RAB2B RAB44 RABEPK RAD23B RARRES1 RASSF2 RBP5 RBP7 REG3G RET RIGI RNF43 RPE RRM2B RSPO3 RTBDN RTN4R S100A12 S100A4 SAT2 SCAMP3 SCLY SDCCAG8 SEPTIN9 SERPINA9 SERPINH1 SERPINI2 SEZ6L SEZ6L2 SFTPA1 SFTPA2 SH2B3 SH3BP1 SHPK SIAE SIGLEC6 SIGLEC9 SIRT2 SLAMF6 SLAMF8 SLMAP SMAD3 SMOC1 SNAP29 SNX2 SORCS2 SORD SPARC SPINK6 SPINT3 SRP14 ST3GAL1 STX16 SUGP1 SUSD4 SWAP70 TACC3 TACSTD2 TAFA5 TBC1D23 TDP1 TEK TFPI2 TG TGFB2 TGFBR2 THTPA TIGIT TK1 TMED8 TMEM106A TMPRSS15 TNFAIP2 TNFRSF12A TNFRSF19 TP53 TPMT TRDMT1 TRIM25 TRIM58 TSPAN8 TXNDC15 UXS1 VAT1 VCPKMT VEGFC VMO1 VNN2 VSIG10 VSIG2 VTCN1 VWA1 WFDC1 WFDC12 WFDC2 WIF1 XCL1 YES1 ZBTB16 ZFYVE19

Column: bmjgast-12-1-s004.xlsx-SM29_ppp_SMR_oncology-Unnamed_2
Genes (374): AARSD1 ABL1 ACAA1 ACADM ACOT13 ACP6 ACRBP ADAM9 ADAMTS15 ADAMTS8 ADGRE1 ADGRG1 ADM AKT3 ALPP AMBP AMIGO2 AMOTL2 ANGPT2 ANGPTL7 AP1G2 APBB1IP APEX1 AREG ARG1 ARG2 ARHGAP25 ARSB ATOX1 ATRAID BAIAP2 BCL2 BTC C4BPB CA12 CA14 CA9 CALB1 CALCOCO1 CAMKK1 CAPG CASP8 CBLN4 CCDC134 CCL8 CCN1 CCN4 CD101 CD1C CD207 CD27 CD28 CD300E CD300LF CD302 CD33 CD38 CD5 CD86 CDC27 CDHR2 CDKN1A CDNF CEACAM1 CEACAM16 CEACAM19 CEACAM20 CEACAM5 CEP20 CEP85 CES2 CES3 CETN3 CHAC2 CHCHD6 CIAPIN1 CLEC6A CLMP CNPY4 CNTN2 COL24A1 CPE CPVL CPXM1 CRACR2A CREG1 CRH CRISP2 CRNN CTSF CTSV CXCL8 CYB5R2 DCBLD2 DCXR DDAH1 DKKL1 DLL1 DNM1 DPEP2 DPP6 DPY30 DRC8 DSG3 DTX3 EBI3 EDDM3B EFCAB14 EGFL7 EGFLAM EIF2AK2 ELOA ENDOU ENSA ENTPD2 EPHA2 EPS8L2 ERBB2 ERBB4 ERN1 F3 FAM13A FAM3B FAM3D FCGR2B FCRLB FES FGF21 FGF23 FGFBP1 FGFR2 FLT3 FLT4 FOLR1 FOLR3 FURIN FXN GALNT10 GALNT2 GAS2 GCNT1 GFAP GFRA1 GFRA2 GIMAP8 GIPC3 GORASP2 GPA33 GPC1 GPD1 GPHA2 GPIHBP1 GPR15LG GPRC5C GSTA3 HAGH HAVCR1 HBQ1 HDDC2 HDGF HMBS HPGDS HS3ST3B1 HS6ST1 HSPA2 ICOSLG IDO1 IDUA IFI30 IFIT3 IFNAR1 IGF1R IGSF3 IL22 INSL5 IQGAP2 IST1 ITGB5 ITGB7 ITIH5 KAZALD1 KDR KIR2DL2 KIR2DL3 KIR2DS4 KIR3DL1 KIR3DL2 KLK1 KLK10 KLK11 KLK12 KLK13 KLK14 KLK15 KLK4 KLK6 KLK8 LAG3 LEFTY2 LGALS7 LMOD1 LRIG1 LRRC25 LRRC37A2 LRRFIP1 LTA4H LTBP3 LUZP2 LYPD3 LYPD8 LYZL2 MAMDC4 MAP2K1 MAPK13 MAPKAPK2 MAVS MEP1A MIA MINDY1 MME MMP12 MPI MSLN MTHFSD MTIF3 MTUS1 MUC16 NAP1L4 NBL1 NCR3LG1 NCS1 NECTIN4 NELL1 NFKBIE NFU1 NHERF2 NINJ1 NMI NPY NT5E NUCB2 NUDT16 NUDT2 OGA OGFR OMG OPTC PALM PBXIP1 PCDH7 PCDH9 PCDHB15 PCSK7 PDCD1 PDCD1LG2 PDGFC PDIA5 PFKFB2 PKN3 PLA2G15 PLXDC1 PODXL PODXL2 PPP2R5A PRDX6 PRTG PSAPL1 PSCA PSMD9 PSRC1 PTPRH PTPRK PVALB PXDNL RAB2B RAB44 RABEPK RAD23B RARRES1 RASSF2 RBP5 RBP7 REG3G RET RIGI RNF43 RPE RRM2B RSPO3 RTBDN RTN4R S100A12 S100A4 SAT2 SCAMP3 SCLY SDCCAG8 SEPTIN9 SERPINA9 SERPINH1 SERPINI2 SEZ6L SEZ6L2 SFTPA1 SFTPA2 SH2B3 SH3BP1 SHPK SIAE SIGLEC6 SIGLEC9 SIRT2 SLAMF6 SLAMF8 SLMAP SMAD3 SMOC1 SNAP29 SNX2 SORCS2 SORD SPARC SPINK6 SPINT3 SRP14 ST3GAL1 STX16 SUGP1 SUSD4 SWAP70 TACC3 TACSTD2 TAFA5 TBC1D23 TDP1 TEK TFPI2 TG TGFB2 TGFBR2 THTPA TIGIT TK1 TMED8 TMEM106A TMPRSS15 TNFAIP2 TNFRSF12A TNFRSF19 TP53 TPMT TRDMT1 TRIM25 TRIM58 TSPAN8 TXNDC15 UXS1 VAT1 VCPKMT VEGFC VMO1 VNN2 VSIG10 VSIG2 VTCN1 VWA1 WFDC1 WFDC12 WFDC2 WIF1 XCL1 YES1 ZBTB16 ZFYVE19

Column: bmjgast-12-1-s004.xlsx-SM31_deCODE_SMR-Unnamed_2
Genes (1447): A1BG A2M A2ML1 A4GALT A4GNT ABHD10 ABLIM3 ACAA1 ACADM ACADSB ACAN ACAT1 ACAT2 ACBD6 ACE ACOT13 ACP1 ACP5 ACP6 ACVRL1 ACY1 ACYP2 ADA2 ADAM22 ADAM23 ADAMTS13 ADAMTS15 ADAMTS5 ADAMTSL1 ADAMTSL2 ADGRE2 ADGRE5 ADGRF5 ADGRG1 ADH1A ADH1C ADH4 ADH5 ADH6 ADH7 ADIPOQ ADK ADM2 ADPRS ADSS1 AFM AGFG1 AGRN AGRP AGT AHSG AIF1L AKR1A1 AKR1C3 AKR1C4 AKR7A2 AKR7A3 ALAD ALB ALCAM ALDH2 ALDH3A1 ALDH3B1 ALDH6A1 ALDOB ALKBH3 ALOX15B ALPG AMIGO2 AMY1A AMY2A AMY2B ANG ANGPT1 ANGPT2 ANGPTL1 ANGPTL3 ANGPTL4 ANKRD27 ANTXR2 ANXA1 ANXA11 ANXA2 ANXA4 ANXA7 AOC1 AOC2 AP1G2 APCS APLP2 APMAP APOA1 APOA4 APOA5 APOB APOBEC3G APOC1 APOC3 APOE APOF APOH APOL1 APOL3 APP APRT ARF4 ARFIP1 ARG1 ARHGAP25 ARHGAP45 ARHGEF25 ARL3 ARPC1B ARRB1 ARSA ARSB ARSK ART3 ART4 ASAH2 ASF1A ASGR1 ASIP ASPN ASRGL1 ATF6 ATP1B2 ATRN ATXN3 AZGP1 B3GAT3 B3GLCT B3GNT2 B3GNT8 B4GALT1 B4GALT2 B4GALT6 B4GALT7 BCAM BCAN BCAT2 BCHE BDH2 BDNF BET1L BID BIN1 BLVRB BMP1 BMP7 BMPER BOC BOLA1 BOLA3 BPGM BPI BPIFA2 BPIFB1 BPNT1 BPNT2 BRSK2 BST1 BTC BTD BTN3A3 BTNL8 C1QC C1QL1 C1QTNF3 C1QTNF5 C1QTNF9 C1R C1RL C1S C1orf198 C1orf56 C3 C4BPA C5 C6 C7 C8G C9 CA1 CA10 CA11 CA13 CA3 CA6 CA8 CACNA2D3 CACYBP CADM1 CALCB CAMP CAPG CAPN2 CASP3 CAT CBL CBLIF CBLN1 CBLN4 CBR1 CBR3 CCDC126 CCDC134 CCDC80 CCL11 CCL14 CCL15 CCL16 CCL17 CCL18 CCL21 CCL22 CCL23 CCL25 CCL27 CCL3 CCL3L1 CCL5 CCL7 CCL8 CCN4 CCN5 CCNH CCS CD109 CD14 CD163 CD177 CD200 CD200R1 CD209 CD274 CD300A CD33 CD36 CD46 CD48 CD55 CD58 CD59 CD5L CD7 CD72 CD86 CDCP1 CDH17 CDH5 CDHR5 CDKN1B CDNF CDON CEACAM8 CEL CELA2A CEMIP2 CES1 CETN3 CFD CFH CFHR1 CFHR2 CFHR3 CFHR4 CFHR5 CFI CFL2 CHAD CHGA CHI3L1 CHIT1 CHKB CHL1 CHMP2B CHRD CHRDL2 CHST11 CHST12 CHST15 CHST9 CKMT1A CKMT2 CLEC11A CLEC12A CLEC1B CLEC3B CLEC4C CLEC4G CLIC5 CLMP CLN5 CLPS CLSTN1 CLSTN2 CMBL CMPK1 CNDP1 CNN1 CNP CNPY3 CNRIP1 CNTFR CNTN1 CNTN2 CNTN4 CNTN5 CNTNAP2 COCH COL10A1 COL15A1 COL18A1 COL1A1 COL2A1 COL3A1 COL6A1 COL6A2 COL6A3 COL9A1 COLEC11 COLEC12 COLGALT1 COMP COMT CPA4 CPB1 CPB2 CPLX1 CPM CPN2 CPNE1 CPOX CPQ CPXM1 CPZ CR1 CR2 CRABP2 CRADD CRAT CREB3L4 CREG1 CRELD1 CRH CRHBP CRIPTO CRISP2 CRISPLD2 CRLF1 CRNN CROT CRP CRTAC1 CRTAM CRYBB1 CRYGD CRYZ CSF1R CSF2RB CSGALNACT2 CST1 CST2 CST3 CST4 CST5 CST6 CST7 CTRB1 CTRB2 CTSD CTSE CTSF CTSH CTSO CTSS CTSV CTSZ CXCL1 CXCL10 CXCL11 CXCL12 CXCL16 CXCL5 CXCL6 CYB5A CYB5D2 CYB5R2 CYTL1 DAPK2 DAPP1 DARS2 DBI DBNL DCLK1 DCTD DCXR DDOST DDT DECR1 DECR2 DEF6 DEFB1 DEFB4A DHX58 DKK1 DKK3 DLK1 DLK2 DLL1 DMKN DNAJA4 DNAJB11 DNAJB4 DNAJC17 DNAJC30 DNER DNPH1 DPEP1 DPEP2 DPP7 DPT DPY30 DSC2 DSCAM DSG2 DTD1 DTD2 DTX3L DTYMK DUSP28 EBI3 ECH1 ECI1 ECI2 ECM1 EDAR EDIL3 EFEMP1 EFNA5 EFNB2 EGF EGFLAM EGFR EGLN1 EHBP1 EIF1AD EIF2B1 ELANE ELMO1 EMILIN3 ENG ENGASE ENO2 ENO3 ENPEP ENPP2 ENPP5 ENPP6 ENPP7 ENTPD1 ENTPD5 ENTPD6 EPHA1 EPHA2 EPHA4 EPHA5 EPHB1 EPHB2 EPHB4 EPHB6 EPO ERAP1 ERAP2 ERBB3 ERLEC1 ERO1B ESAM ESD ESM1 EVA1C EVL F10 F11 F13B F5 F7 FABP2 FAH FAHD1 FAIM FAM151A FAM177A1 FAM20A FAM20B FAM234B FAM3B FAM3D FAP FAS FASN FBLN1 FBLN5 FBP1 FBP2 FCER2 FCGR2A FCGR2B FCGR3A FCGR3B FCMR FCN1 FCN2 FCN3 FCRL1 FCRL3 FCRL4 FCRL6 FCRLB FER FETUB FGF2 FGFBP1 FGFBP3 FGFR1 FGFR3 FGG FGL1 FGR FHIT FIS1 FJX1 FKBP1B FKBP7 FLRT2 FLRT3 FLT4 FMOD FN1 FOLR2 FOLR3 FOXJ2 FOXO3 FRZB FSTL1 FSTL3 FSTL4 FSTL5 FTCD FUT3 FUT5 FUT8 GAA GABARAPL2 GALNT13 GALNT16 GAS1 GAS6 GATM GBP1 GBP2 GC GCA GCKR GCLM GDF15 GDI2 GFRA1 GFRA2 GFRAL GGH GGPS1 GHR GKN2 GLCE GLIPR1 GLIPR2 GLO1 GLRX GLRX2 GLRX3 GLTPD2 GM2A GMPR GMPR2 GNLY GNMT GNPDA1 GNPTG GNRH2 GOLM1 GP1BA GP5 GP6 GPC1 GPC5 GPCPD1 GPD1 GPN1 GPNMB GPT GPX7 GRAMD1C GRAP2 GREM1 GRHPR GRN GSN GSR GSTA1 GSTM1 GSTM3 GSTM4 GSTO1 GSTP1 GSTT2B GSTZ1 GUCA2B GUK1 GUSB GXYLT1 GZMA GZMB GZMK H6PD HABP4 HADH HAGH HAPLN1 HAVCR1 HAVCR2 HBQ1 HBZ HDGF HDGFL3 HDHD2 HDHD3 HEBP1 HEXB HEXIM1 HEXIM2 HGD HGF HGFAC HHIP HIBCH HMG20B HMGCS2 HMOX1 HOMER2 HP HPCAL1 HPGDS HPSE HRG HS6ST1 HS6ST3 HSD17B14 HSP90B1 HSPA13 HSPB1 HSPG2 HTATIP2 HTN3 HTRA1 IBSP ICAM1 ICAM4 ICAM5 ICOSLG IDH1 IDI2 IDUA IFIT3 IFNAR1 IFNGR1 IFNLR1 IGDCC4 IGF1R IGF2R IGFALS IGFBP1 IGFBP3 IGFBP5 IGFBP7 IGFLR1 IGLL1 IGLON5 IGSF3 IGSF8 IHH IL10RB IL11RA IL12B IL12RB1 IL15RA IL16 IL17RA IL17RD IL18R1 IL18RAP IL1R1 IL1R2 IL1RAP IL1RN IL20RA IL22RA2 IL27RA IL2RA IL2RB IL33R IL36R IL5RA IL6R IL6ST IL7R IL9 INHBA INHBB INHBC INPP5B INSL5 INSR IRAG1 IRAK4 ISG15 ISLR2 ISOC1 ITGA2 ITIH1 ITIH2 ITIH3 ITIH4 ITIH5 ITPA ITPKA IVD KCNAB2 KDR KIAA1549L KIR2DL3 KIR2DL4 KIRREL2 KL KLB KLC1 KLK10 KLK11 KLK12 KLK13 KLK14 KLK3 KLK7 KLK8 KLKB1 KLRB1 KNG1 KPNA2 KPNA6 KREMEN1 KRT1 KRT20 KRT5 KYAT3 KYNU LAG3 LAMC2 LANCL1 LAP3 LARGE1 LAYN LBP LCP1 LCT LDHA LDHB LDLRAP1 LEAP2 LECT2 LEFTY2 LEPR LGALS2 LGALS3 LGALS3BP LGALS4 LGALS9 LGMN LGR4 LHB LIFR LILRA2 LILRA4 LILRA5 LILRA6 LILRB1 LILRB2 LILRB3 LILRB5 LINGO1 LIPN LMAN2 LPO LRIG1 LRIG3 LRP10 LRP11 LRP4 LRP8 LRPAP1 LRRC15 LRRC4C LSAMP LTF LUM LY75 LY9 LYPD3 LYPLAL1 LYVE1 LYZ LZIC MAGI2 MAN1A2 MAN1C1 MAN2B2 MANBA MANEA MANSC1 MANSC4 MAPK12 MAPK13 MAPK3 MAPK9 MAPKAPK2 MAPRE1 MAPRE2 MARK3 MASP1 MATN2 MATN3 MATN4 MAX MBL2 MCEE MCEMP1 MCF2L MCL1 MDGA1 MDGA2 MDH1 MET METTL24 MFAP2 MFAP4 MFGE8 MFNG MGAT2 MGAT4B MGP MIA MIF MMAB MMP1 MMP10 MMP12 MMP13 MMP19 MMP2 MMP7 MMP8 MPG MPO MPST MRC1 MRC2 MSMB MSR1 MST1 MTHFD1 MTHFD2 MTHFS MTHFSD MTRF1L MUC16 MUSK MX1 MXRA7 MXRA8 MYBPC1 MYOC MYOM2 MYORG MYZAP MZB1 NAAA NADK NAGK NAGLU NAGPA NANS NAP1L4 NAPG NAXE NCAM1 NCAM2 NCAN NCF1 NCR1 NDRG3 NDST1 NECTIN4 NEGR1 NELL1 NEO1 NFASC NHEJ1 NID1 NID2 NIT2 NLGN1 NMB NME2 NME4 NMRAL1 NMRK1 NMT2 NOG NOTCH1 NOTCH3 NOTUM NPL NPNT NPPA NPPB NPTX1 NPTX2 NPTXR NPW NQO1 NQO2 NRP1 NRP2 NRXN3 NSF NT5C NT5C2 NT5C3A NT5C3B NT5DC3 NT5E NT5M NTF3 NTM NTN1 NTN4 NTNG1 NTRK3 NUCB1 NUDCD3 NUDT12 NUDT2 NUDT5 NUDT9 OAF OBP2B OGN OLA1 OLFM1 OLFM2 OLFML3 OLR1 OMD OMG OPCML OSMR OXT P4HB PA2G4 PAICS PAM PARK7 PARVA PATE4 PCBD1 PCDH10 PCDH9 PCOLCE PCOLCE2 PCSK1 PCSK2 PCSK7 PCSK9 PCYOX1 PDCD1LG2 PDCD5 PDCD6 PDCD6IP PDE4A PDE5A PDGFD PDGFRA PDGFRB PDGFRL PDHX PDIA5 PDK1 PDLIM1 PDLIM4 PDXK PEAR1 PEBP1 PECR PENK PEX14 PF4 PF4V1 PFKM PGLS PGLYRP1 PGLYRP2 PGM1 PGM2 PGP PHPT1 PI3 PIANP PIGR PILRA PIP PIP4K2A PKDCC PKLR PKM PLA2G12B PLA2G2A PLA2G7 PLA2R1 PLAAT2 PLAT PLAU PLAUR PLCG1 PLCG2 PLEK PLEKHA1 PLEKHA7 PLG PLOD2 PLTP PLXNA1 PLXNA4 PLXNB2 PLXNC1 PLXND1 PMEL PMM2 PMVK PNLIP PNLIPRP1 PNLIPRP2 PNP POFUT1 POFUT3 POGLUT1 POGLUT3 POLI POLM POMGNT2 POR POSTN PPA1 PPCS PPIC PPID PPIE PPIH PPIL1 PPP1R14A PPT1 PRCP PRDX1 PRDX6 PREP PRG3 PRKCA PRKCSH PROC PROK2 PRPSAP1 PRSS2 PRSS22 PRSS27 PRSS3 PRSS57 PRSS8 PRTN3 PRXL2A PSAP PSAPL1 PSAT1 PSG3 PSG4 PSG5 PSG7 PSG9 PSMB1 PSMB4 PSMD9 PSME2 PTGDS PTGES2 PTGFRN PTGR1 PTGR3 PTHLH PTK7 PTN PTPN9 PTPRS PTPRU PXDN PYGL PYY PZP QDPR QPCT QPCTL QSOX2 RAB1A RAB21 RAB22A RAB31 RAB6B RALB RARRES1 RARRES2 RBM17 RBP1 RBP4 RBP5 RCAN1 RCN1 RECQL REG1A REG1B REG3A REG3G REG4 REN RET RETN REXO2 RFESD RFK RGMA RGMB RHOC RIDA RIGI RMDN1 RNASE1 RNASE2 RNASE3 RNASE4 RNASE6 RNASET2 RNPEP ROBO1 ROBO2 ROR1 ROR2 RPE RPN1 RPS6KA1 RRM2B RSPO1 RSPO3 RSPO4 RTN4IP1 RTN4R RTP4 S100A12 S100A14 S100A16 S100A4 S100A6 S100A7 SAA1 SAA2 SAA4 SAR1A SARS2 SAT2 SBDS SCARA5 SCARF1 SCARF2 SCG3 SCGB3A1 SCIN SCO2 SCUBE1 SCUBE3 SDF2 SDSL SECTM1 SELE SELENOW SELL SELP SELPLG SEMA3C SEMA3E SEMA3G SEMA4A SEMA4D SEMA5A SEMA6A SEMA6B SERPINA1 SERPINA10 SERPINA11 SERPINA12 SERPINA3 SERPINA4 SERPINA5 SERPINA9 SERPINB13 SERPINB4 SERPINB5 SERPINB8 SERPINE1 SERPINE2 SERPINF1 SERPINF2 SERPING1 SERPINH1 SERPINI2 SEZ6L SFRP1 SFRP4 SFTPB SFTPD SGK3 SH3BGRL2 SH3BGRL3 SH3BP2 SH3GLB2 SHANK3 SHBG SHMT1 SIAE SIGLEC12 SIGLEC14 SIGLEC5 SIGLEC6 SIGLEC7 SIGLEC9 SIRPA SIRPB1 SIRPG SLAMF6 SLAMF7 SLIT2 SLITRK3 SLITRK5 SLITRK6 SLPI SMAP1 SMOC1 SMOC2 SMPD1 SMPDL3A SNAP29 SNPH SNUPN SNX1 SNX8 SOD3 SORD SPARCL1 SPATA20 SPHK1 SPINK1 SPINK2 SPINK4 SPINK5 SPINK6 SPINK7 SPINT1 SPINT2 SPINT3 SPOCK2 SPOCK3 SPON1 SPON2 SPP1 SRA1 SRGN SRI SRL ST13 ST3GAL1 ST3GAL6 ST6GALNAC6 STAMBP STAMBPL1 STARD5 STAT3 STAT6 STC1 STIM1 STX7 SULT1A3 SULT2A1 SUMO3 SVEP1 SWAP70 SYK TAC1 TAGLN TAGLN2 TALDO1 TAPBPL TAX1BP3 TBCE TCEA2 TCL1A TCN1 TCN2 TEC TEK TESC TF TFF1 TFF2 TFF3 TFPI2 TFRC TG TGFBI TGFBR3 TGM2 TGM3 THBS2 THBS3 THBS4 THG1L THSD1 TIE1 TIGIT TIMD4 TIMP3 TIMP4 TINAGL1 TIRAP TLR1 TLR2 TLR3 TMEM106A TMEM106B TMEM132A TMEM132B TMEM132C TMEM132D TMEM190 TMEM9 TNC TNFAIP3 TNFAIP6 TNFAIP8 TNFRSF11B TNFRSF17 TNFRSF19 TNFRSF1A TNFRSF1B TNFRSF21 TNFSF12 TNFSF13B TNFSF14 TNFSF8 TNR TP53I3 TPM4 TPP1 TPSAB1 TPSB2 TPST1 TPST2 TRDMT1 TREM1 TREM2 TREML1 TREML2 TRIL TRIM3 TSG101 TSTD1 TWSG1 TXNDC12 TXNDC15 TXNDC5 TXNL4B TYRO3 UBASH3B UBE2C UBE2F UBLCP1 UCMA UGDH UGT1A1 UGT1A6 UNC5B UNC5C UNC5D UPP1 UROD UROS USP15 UST UXS1 VASN VAT1 VAV1 VEGFA VIM VIT VNN2 VPS26A VSIR VTN VWA1 VWA2 VWC2 VWF WARS1 WBP2 WFDC1 WFIKKN1 WFIKKN2 WWOX XXYLT1 YWHAB ZFAND1 ZG16B ZYX
